Paper: PMC3940728
Source: Rummagene, which extracts columns of genes from supplementary tables. Genes are given as human symbols even where the study used another organism, and not in the table's order.

Column: 2040-2392-5-18-S1.docx-5-Transcripta_b
Caption: Social-communication problems in ALSPAC children were captured with the **1**  Additional file 1Additional Note. Genome-wide Complex Trait Analysis. Table S1. Temporal stability of social-communication problems. Table S2. Genetic correlations. Table S3. Genome-wide association signals for social-communication problems at single time-points. Table S4. Longitudinal analysis of the strongest single time-point association signals. Table S5. Functional characterisation of non-coding variation near rs4453791. Table S6. Expression quantitative trait locus analysis. Table S7. Follow-up analysis of social-communication related signals in autism samples. Figure S1. Quantile-quantile plots of genome-wide association signals  Click here for file
Genes (7): CX3CR1, GORASP1, PLCB1, SCN11A, TTC21A, WDR48, XIRP1
